Paper: PMC11510393
Gene lists read by software from the paper's tables and supplementary files (Rummagene). Names were converted to human gene symbols, whatever the organism studied; row order is not kept.

Column: v1.xml-Table_1-Gene_Symbol
Genes (16): AKT1 ANGPT1 CCL2 CSPG4 CXCL9 EDN1 EFNA1 EPHB2 GPR18 IFNG JAG1 MAPK3 PDCD1 PDGFB SEMA3F TGFA

Column: v1.xml-Table_2-Gene_Symbol
Genes (12): CD44 CSPG4 CXCL12 CXCL8 FBLN5 FLT3LG ITGB3 LEP NRG1 PIK3CA PLG TGFA

Column: v1.xml-Table_3-Gene_Symbol
Genes (49): ADGRB1 AKT1 ANGPT4 ANGPTL3 BCL2 CD44 CNMD COL4A3 CSF3 CTSS CUL7 CXCL1 CXCL8 EDIL3 ENG EPHB2 ERBB2 F2 F3 FGFR3 FLT3LG FOXC2 HGF HIF1A HPRT1 HPSE HSP90AA1 HSPG2 IFNA1 IFNB1 IGFBP2 IL5RA IL6R IL6ST ITGAV ITGB3 JAG1 MAPK14 NOS3 NRG1 NRP1 PF4 PLG S1PR1 TGFA TGFB2 TNNI1 VASH1 VEGFA
